Source: Rummagene, which extracts columns of genes from supplementary tables. Genes are given as human symbols even where the study used another organism, and not in the table's order.

Genes (87): ADGRE5 AHR BATF BCL2 BCL6 CCL2 CCL3 CCL4 CCL5 CCR4 CCR5 CCR6 CCR7 CCR8 CD101 CD244 CD38 CD44 CD69 CDH1 CHN2 CRTAM CTLA4 CX3CR1 CXCL10 CXCL13 CXCL16 CXCL9 CXCR3 CXCR6 DUSP6 EGR2 ELOVL7 EOMES GZMA GZMB HIF1A HLA-DRA HPGDS ICOS IFITM3 IFNG IL10 IL15 IL17A IL2 IL7 IL7R INPP4B IRF4 ITGA1 ITGAL ITGAV ITGB1 KLF2 KLF3 KLRG1 LITAF MKI67 NAB1 NFKB2 NOTCH1 NOTCH2 NR4A2 PDCD1 QPCT RASGRP2 RBPJ RGS1 RGS2 RIPOR2 S1PR1 SIK1 SKIL SLAMF6 STAT3 TCF7 TGFB1 TGFBR3L TIA1 TLR1 TMEM123 TNF USP33 VCAM1 VPS37B XCL1
Column: ppat.1011209.s011.docx-0-Gene
Caption: From 53 recent publications we composed a database of 99 genes associated with TRMs (**S3 Table**)  TRM knowledge database.(DOCX)  Click here for additional data file

Genes (503): ABCB4 ABCB9 ACAP1 ACHE ACP5 ADAM28 ADAMDEC1 ADRB2 AHR AIF1 AIM2 ALOX15 ALOX5 ANGPT4 ANKRD55 APOBEC3A APOBEC3G APOL3 APOL6 AQP9 ARHGAP22 ARRB1 ASGR1 ASGR2 ATP8B4 AZU1 BACH2 BANK1 BARX2 BATF BCL11B BCL2 BCL2A1 BCL6 BCL7A BEND5 BFSP1 BHLHE41 BIRC3 BLK BMP2K BPI BRAF BRSK2 BST1 BTNL8 C1orf54 C3AR1 C5AR1 CA8 CAMP CASP5 CCDC102B CCL18 CCL19 CCL2 CCL20 CCL22 CCL23 CCL3 CCL4 CCL5 CCL7 CCL8 CCND2 CCR10 CCR2 CCR3 CCR4 CCR5 CCR6 CCR7 CD160 CD180 CD19 CD1A CD1B CD1C CD1D CD1E CD2 CD209 CD22 CD244 CD247 CD27 CD28 CD300A CD33 CD37 CD38 CD3D CD3E CD3G CD4 CD40 CD40LG CD44 CD5 CD6 CD68 CD69 CD7 CD70 CD72 CD79A CD79B CD80 CD86 CD8A CD8B CD96 CDA CDC25A CDH1 CDK6 CEACAM3 CEMP1 CFP CHI3L1 CHI3L2 CHN2 CHST7 CLC CLEC10A CLEC2D CLEC4A CLEC7A CLIC2 COL8A2 COLQ CPA3 CR2 CREB5 CRTAM CRYBB1 CSF1 CSF2 CSF3R CST7 CTLA4 CTSG CTSW CX3CR1 CXCL10 CXCL11 CXCL16 CXCL3 CXCL5 CXCL9 CXCR3 CXCR5 CXCR6 CYP27A1 CYP27B1 DACH1 DAPK2 DENND5B DEPDC5 DGKA DHRS11 DHX58 DPEP2 DPP4 DSC1 DUSP2 EAF2 EBI3 EFNA5 EGR2 ELANE ELOVL7 EOMES EPB41 EPHA1 EPN2 ETS1 ETV3 FAM124B FAM174B FAS FASLG FBXL8 FCER1A FCER2 FCGR2B FCGR3B FCN1 FCRL2 FES FFAR2 FLT3LG FLVCR2 FOSB FOXP3 FPR1 FPR2 FPR3 FRMD4A FRMD8 FZD2 FZD3 GAL3ST4 GFI1 GGT5 GIPR GNG7 GNLY GPC4 GPR171 GPR18 GPR183 GPR19 GPR25 GPR65 GRAP2 GYPE GZMA GZMB GZMH GZMK GZMM HAL HAVCR2 HCK HDC HESX1 HHEX HIC1 HIF1A HK3 HLA-DOB HLA-DQA1 HLA-DRA HNMT HOXA1 HPSE HRH1 HSPA6 HTR2B ICA1 ICOS IDO1 IFI44L IFITM3 IFNG IGSF6 IL10 IL12B IL12RB2 IL15 IL18R1 IL18RAP IL1A IL1B IL2 IL26 IL2RA IL2RB IL33R IL4 IL4R IL5RA IL7 IL7R INPP4B IRF4 IRF8 ITGA1 ITGAE ITGAL ITGAV ITGB1 ITK KCNA3 KCNG2 KIR2DL1 KIR2DL4 KIR3DL2 KLF2 KLF3 KLRB1 KLRC3 KLRC4 KLRD1 KLRF1 KLRG1 KLRK1 KYNU LAG3 LAIR2 LAMP3 LAT LCK LEF1 LHCGR LILRA2 LILRA4 LILRB2 LIME1 LITAF LST1 LTA LTB LTC4S LY86 LY9 MAK MAN1A1 MANEA MAP3K13 MAP4K1 MAP4K2 MAP9 MARCO MAST1 MBTPS1 MEFV MGAM MICAL3 MKI67 MMP25 MMP9 MNDA MS4A1 MS4A2 MS4A3 MS4A6A MSC MXD1 MYB NAALADL1 NAB1 NCF2 NCR3 NFE2 NFKB2 NIPSNAP3B NKG7 NLRP3 NOD2 NOTCH1 NOTCH2 NPAS1 NPL NR4A1 NR4A2 NR4A3 NTRK1 OSM P2RX1 P2RX5 P2RY10 P2RY13 P2RY14 P2RY2 PADI4 PASK PBXIP1 PDCD1 PDCD1LG2 PDE6C PDK1 PIK3IP1 PKD2L2 PLA1A PLA2G7 PLCH2 PLEKHF1 PLEKHG3 PMCH PNOC PPBP PPFIBP1 PRDM1 PRF1 PRG2 PTGDR PTGER2 PTGIR PTPRCAP PTPRG PVRIG QPCT RAB27B RADX RALGPS2 RASA3 RASGRP2 RASGRP3 RASSF4 RBPJ RCAN3 REL RENBP REPS2 RGS1 RGS13 RGS16 RGS2 RNASE2 RNASE6 RRP12 RRP9 RSAD2 RYR1 S100A12 S1PR1 S1PR5 SAMSN1 SCN9A SEC31B SELL SERGEF SH2D1A SIGLEC1 SIK1 SIRPG SIT1 SKAP1 SKIL SLAMF1 SLAMF6 SLAMF8 SLC12A8 SLC15A3 SLC2A6 SLCO5A1 SMPD3 SMPDL3B SOCS1 SP1 SP140 SPAG4 SPIB SPOCK2 ST3GAL6 ST6GALNAC4 ST8SIA1 STAP1 STAT3 STEAP4 STXBP6 TBX21 TCF3 TCF7 TCL1A TEC TEP1 TGFB1 TIA1 TLR1 TLR2 TLR7 TLR8 TMEM123 TMEM156 TNF TNFAIP6 TNFRSF10C TNFRSF11A TNFRSF13B TNFRSF17 TNFRSF4 TNFSF14 TNIP3 TOP6BL TPSAB1 TRAF4 TRAT1 TREM1 TREM2 TREML2 TRIB2 TRPM4 TSHR TTC38 TXK UBASH3A UGT2B17 UPK3A USP33 VCAM1 VILL VNN1 VNN2 VPREB3 VPS37B WNT5B WNT7A XCL1 ZAP70 ZBP1 ZBTB10 ZBTB32 ZFP36L2 ZNF135 ZNF165 ZNF222 ZNF286A ZNF324 ZNF442 ZNF683
Column: ppat.1011209.s009.docx-0-Gene
Caption: of TRM cell ratios in the MAdCAM-1 + RA treatment group (Fig 1A and **S1 Table**)  CIBERSORT Reference module of CD4+ cell subtypes following MAdCAM-1 + RA costimulation.(DOCX)  Click here for additional data file

Paper: PMC10032498
